Paper: PMC9052598
Gene lists read by software from the paper's tables and supplementary files (Rummagene). Names were converted to human gene symbols, whatever the organism studied; row order is not kept.

Column: 12711_2022_718_MOESM12_ESM.docx-0-Gene
Caption: identified and analysed for their putative roles in various biological pathways (see Additional file **12**)  Additional file 12: Table S8. Signatures of selection in the Banija spotted, Black Slavonian, Turopolje pig, Swallow-bellied Mangalitsa, Moravka and Krskopolje pig breeds [60–82, 137–140]
Genes (16): LRP12 WDR19 TOX3 SEZ6L HSPA4 A2M ARHGAP12 ARAP2 EXT1 CLASP1 SLC24A5 PRKCE GLI2 CADM1 BOLA3 CNTLN
